Paper: PMC10308122
Source: Rummagene, which extracts columns of genes from supplementary tables. Genes are given as human symbols even where the study used another organism, and not in the table's order.

Column: main.nxml--Target_genes_or_signaling_pathways
Caption: listed PVT1 acting as miRNA sponges attenuates the miRNA′ effect on downregulating mRNA expression (**Table 1**)  Related diseases and miRNAs sponged by PVT1NLRP3IL-16BCLAF1OSMRAGO1SMAD3FAM193BMMP2, regulated by SP1WT1TGF-β/SMAD4 pathwayLASP1HK2HIF-1αGREM1 and BMP Signaling PathwaySTAT3, regulated by SOX2Beclin-1CXCL13/CXCR5MMP9TRAF3IGF1RCaveolin 1SOCS3 and PLXNC1NOTCH2SCUBE2E2F3TNF-α
Genes (17): AGO1, BCLAF1, E2F3, FAM193B, HK2, IGF1R, LASP1, MMP2, MMP9, NLRP3, NOTCH2, OSMR, SCUBE2, SMAD3, STAT3, TRAF3, WT1

Column: mmc2.docx-0-Target_genes_or_signaling_pathways; mmc1.docx-0-Target_genes_or_signaling_pathways
Caption: Multimedia component 2
Genes (39): AGO1, ATG3, ATG5, BCLAF1, BST1, CARM1, CASP10, CCND1, EGR1, ERG, FAM193B, FOXO1, FOXP1, HK2, IGF1R, IL6, INCENP, LASP1, MAML3, MAPK1, MMP9, MYC, NLRP3, NOP2, NOTCH2, OSMR, SCUBE2, SERBP1, SERPINE1, SERPINI1, SLC7A5, SMAD3, SNAI1, TBL1XR1, TRAF3, ULK1, VEGFC, WT1, YAP1

Column: mmc2.docx-1-Target_genes_or_signaling_pathways_1; mmc1.docx-1-Target_genes_or_signaling_pathways_1
Caption: Multimedia component 2
Genes (15): ABCC1, BCL2, E2F2, FOXC2, FOXK1, HK2, KLF8, NRAS, SIRT7, SOCS3, STAT3, TBX15, TRIAP1, TRIM23, ZEB1
